Paper: PMC10232964
Gene lists read by software from the paper's tables and supplementary files (Rummagene). Names were converted to human gene symbols, whatever the organism studied; row order is not kept.

Column: Table_7.csv--Unnamed_0
Caption: i.e., CSF3R-Gran, S100A9-Mono, CD1C-DC, FCGR3A-Macro, S100A8-Mono, and CCL5-Macro ( Figures 3D , S1 and **Table S7**)  The differential expressed genes of subtypes of myeloid cells in peripheral blood from pregnant women  Click here for additional data file
Genes (1073): CTTN, FCGR2B, JAM3, TUBA1A, RAB37, PPBP, ABHD16A, FTL, FCN1, PDE5A, PNN, ZEB2, RPS14, CD226, BATF3, DPYD, H2BC9, ARPC1B, COTL1, MTHFD2L, FPR1, HSPD1, FAM162A, GNG2, SLC38A1, NUMB, PNMA1, TALDO1, HLA-DPB1, UQCRH, FUS, CXCL16, VDAC1, CD1C, RPS23, TLN1, KIFC3, HERPUD1, LYPLAL1, JAK2, MAP4K1, RIOK3, MOB1B, CCDC85B, C9orf78, CUX1, SELPLG, EIF3G, C5AR1, SLC10A3, DAP, SEPTIN6, ATP5F1A, MGLL, EGR1, CTSC, MT-ND2, LRRC25, LTB, RPL4, KLF2, SLC25A3, CAPZB, TMEM14C, DIAPH1, TGFB1I1, CCDC92, RABGAP1L, RPL22, HCLS1, UNC119, PLXDC2, TSC22D1, MPP1, GRAP2, UCP2, PARVB, ZFP36L2, CRTAP, ISG15, RAP2B, MAX, H2BC21, RAB11A, RPL17, RAB4A, BRI3, MAFB, SCP2, IFI27L2, POU2F2, RPS9, CEBPB, LGALS2, TMEM91, SPPL3, CLNS1A, DDX17, TMEM176B, ENSA, NFKBIA, USP15, MEPCE, DMTN, SPI1, SEPTIN7, SARAF, KLF3, CLEC4E, TST, MKRN1, ARHGDIB, ARPC2, BET1, AP2M1, BIN2, GIMAP4, LAP3, STRN4, PGK1, PTPRC, RACK1, GLUL, CD300A, SCIMP, MYD88, TNFAIP2, NCF2, EMP3, SQSTM1, LIMS1, PPP1R14A, INSIG1, SLC8A1, TPM3, NDRG2, CHCHD10, LGALSL, CCT3, CD74, MLH3, SNRPF, SEPTIN5, SLC25A6, CTDSPL, STMP1, MFAP3L, TOB1, GPX1, IDH2, RBBP6, NEURL1, GADD45A, TGFBI, SBDS, TSPAN13, STK4, CIRBP, PF4, CRAT, DUSP2, NDUFA12, HMGB2, GP1BA, RGS18, WSB1, KLF6, SSR1, EEF1A1, RPS20, METTL9, CAT, BACH1, ENKUR, IL17RA, SPNS1, MYCT1, ACTR3, RPS15A, C12orf75, OAS1, PRUNE1, C12orf57, PTMA, CST7, PSMA1, ATG3, SNRPN, FHL1, PRDX6, TNNC2, RPS7, MT-ND3, MBNL1, EIF3K, SON, RHOC, SPHK1, BEX3, CORO1C, DDX5, KCTD12, FKBP1A, PLCB1, VCL, ATP6V1F, PLD3, RPL36A, AKAP13, LY6E, EEF1B2, ENO1, HMOX1, SNX18, BEX4, GP9, RPL10, PIK3AP1, COXFA4, ITM2C, MOB1A, ADGRE5, XPNPEP1, SELL, RPL23, CAMK1, PABPC4, PVALB, ZBTB7A, FOS, ATP5MC1, GAPDH, RPL35, LEPROT, HNRNPA1L2, UBB, SMOX, HNRNPDL, ITGAL, CPVL, CNIH4, HLA-DRA, CD9, EEF2, FMNL2, H3C10, EIF2AK1, PLEK, PPP3R1, S100A4, TESC, CNST, RGS10, PTPN6, CMPK1, TXNIP, RPL21, SUB1, SNX3, RBM3, NT5C3A, HCST, AKIRIN2, UBE2L3, RPS24, CLEC12A, SYNGR2, TYMP, OAZ1, FTH1, RPL13A, FGD2, TBXA2R, SSR4, NENF, ITGA4, TAGLN2, ANXA2, CYB5R1, SIAH2, ODC1, CDK2AP2, GPX4, CMIP, RNF149, LST1, TSC22D3, CDKN1C, CTSB, RPS13, SERBP1, IL2RG, DGKD, HLA-DQA1, ICAM2, ZNF703, TMEM140, ACTR3B, SLC44A2, H2BC11, PECAM1, PSAP, P2RX1, PDGFA, FLT3, CRIP1, HDGF, HCK, CKB, TRAPPC1, TSPO, S100A12, S1PR4, GNB2, RB1, FERMT3, FGL2, ANO6, KIF2A, ADAM8, RARA, VIM, VAPA, DAAM1, TAX1BP3, ASAP2, PSTPIP2, ATP5MC2, CYTIP, GNLY, BRK1, MT-CYB, YWHAH, RPS29, RNF144B, PPA1, BBLN, RPL31, ATP2A3, DENND4C, TREML1, NCF1, TAL1, CAP1, CLU, RPL8, PKM, YWHAZ, MSANTD3, DRAP1, PCNP, FKBP8, CCL5, ALDH2, PPM1A, ITGB2, LYST, ITGB7, MYADM, HLA-C, ZFP36, PPP1CA, ITGB1, LDLRAP1, SLC40A1, NINJ1, MPIG6B, DOK2, FAH, PTGS1, RAB1B, SNAP23, RPL9, ATP5F1E, HBG2, GABARAP, CHN2, CFD, IFI6, PTGIR, RPL41, ITGA2B, LTA4H, HLA-DPA1, ANXA6, PAIP2, BASP1, SMIM5, MACROH2A1, EIF3E, LCP2, S100A6, GPBAR1, APLP2, RPL30, TIMP1, EGFL7, SNX5, S100A11, UBA7, EIF4A2, BID, LDHA, CMTM6, CRYL1, SSH2, PCGF5, RPS10, CD1D, THBS1, CDK2AP1, S100A9, SELP, SNRPD1, RPL11, ID2, MT-ATP8, GUCY1A1, SLC7A7, PRR13, CD14, CCNG1, DUSP5, CORO1A, MTURN, PEBP1, SERPINA1, RPL37A, H2AC11, CSTA, ISCA1, YWHAQ, ENHO, SH3BGRL3, IRAK3, ACTG1, ATP6V0C, NDUFAF3, CDKN1A, RTN3, RDH11, MFSD2B, LY86, RAB7A, SWI5, CAPZA2, CD68, APEX1, PF4V1, SNRPD2, KCNA3, SH2D3C, ARL6IP5, CDKN2D, RAB27B, DAPP1, RGS19, SOD2, RBPJ, RNF213, HMG20B, CD44, H2AC6, TBCB, PPIB, PARK7, RHOBTB1, RPL6, VSIR, JPT1, ZNF185, UXS1, DUSP6, PDZK1IP1, HEMGN, PDIA3, HLA-DRB1, RPL12, DBI, RPLP1, MARCKSL1, H2AJ, CLEC10A, COX7B, PADI4, RPL18A, FLNA, RPS15, MYLK, IGF2BP3, SOD1, RPL32, MCUR1, TMEM50A, HEXB, FAXDC2, HSBP1, ZNF90, GATA1, PTRHD1, CTSH, RPL38, GET1, ANKRD9, MT-ND6, SF1, SIDT2, TUBB4B, CAVIN2, HBA2, VAMP5, CD99, TGFB1, CAMTA1, DNM3, RNASE2, LAT, CNN2, MT-ND4, RPL36, CAPN2, FCGR1A, F11R, SH3BP2, PTK2, MSN, ADA2, TMSB10, MT2A, N4BP2L2, SRSF3, LAMTOR1, SEC14L1, STXBP2, EIF4A1, FABP5, MTPN, ATP5F1B, MITF, NACA, ATP5MF, CACNA2D3, FCGRT, TKT, RPL39, NRGN, PTCRA, NPM1, ARL4C, HMGA1, VDAC3, HMGN1, ICAM4, NBEAL1, HLA-B, ATG16L2, APRT, BIN1, RHOA, DNAJB6, POLR2J3, FAM110A, IQGAP1, BEND2, RNASEK, HSP90AB1, SRSF2, ABCC3, ALOX5AP, ARPC4, PFN1, MRPL23, PRKAR2B, HBB, CLEC1B, EIF3I, CSTB, FGR, HLA-DMA, SDCBP, MT-ND1, RPL10A, NAAA, NBDY, MS4A6A, RBX1, GPR183, NAIP, RAB32, CD33, SH3BGRL, CD47, CALM3, CSK, TACC3, PRCP, LAPTM4B, ARRB2, NDUFV2, DERA, STK17B, FCER1A, MYL12B, SCN1B, EIF3H, RHEB, LYN, TUBA1C, GAS2L1, MCL1, ELOVL7, YPEL5, SNCA, RNF11, C19orf33, GP6, C3AR1, H2AC19, RPS4X, GCH1, PHACTR1, AREG, MT-ATP6, CLEC2B, IFRD1, EVL, PTPN18, TMBIM1, RASGRP2, C1QA, WBP2, LGALS12, PYGL, STK10, CD63, GNG11, PON2, VAMP2, ETFA, ARHGAP18, CX3CR1, BTK, CCNL1, RPL27A, S100A10, MMRN1, SEPTIN9, RSU1, WIPF1, C12orf76, PHKB, WIPI1, ITM2B, RSRP1, M6PR, CSF3R, CD36, RPLP0, LYL1, JUNB, POLD4, SLC2A6, PCP2, PLA2G12A, ADA, TBXAS1, RPL5, R3HDM4, CD79B, NFKBIZ, UBC, PRKCB, TFPI, RPS21, ARF6, H2BC12, ACAA1, GSN, CD52, ADISSP, MYL12A, SMIM3, CPNE5, NR4A1, CEBPD, NOP53, APP, CTSD, MT-CO1, EVI2A, MARCHF2, RBM39, AHNAK, IER5, UTRN, C1orf198, MT-ND5, ACTB, CD151, ABI3, TYROBP, GMPR, DEGS1, COX6C, NUTF2, LGALS9, TUBA1B, JAML, ARF4, OST4, CXCR4, WDR11, IGFBP7, BLOC1S1, ADIPOR1, DOCK8, DYNLL1, PROS1, TBPL1, YWHAE, TPM4, TMEM109, RHOB, GSTO1, CLDN5, LDHB, ANKRD28, HSP90B1, SSX2IP, STAT3, RPS16, MCTP1, WDR1, HNRNPK, MZT2A, ADGRE2, S100A8, MT-CO3, SMCHD1, TRIM58, EMD, TBC1D8, MINDY1, CD300LF, RAB8A, MS4A7, HLA-E, PNP, NCKAP1L, IRF8, APOBEC3A, AKAP19, STON2, CD2, TPM1, MYO1F, ILK, FRMD3, F13A1, UXT, LILRB2, BCL2A1, CALD1, RPS27A, ABLIM3, RPL23A, BTG2, CALM1, RNH1, RASSF5, IER2, TCF7L2, RBM38, C1orf162, MAP3K8, VMP1, BCL2L1, TLK1, HNRNPM, RHOG, HINT1, CDC14B, ATP5PO, EIF3F, HNRNPA2B1, MGST1, LSP1, EEF1G, NKG7, CYFIP2, RPLP2, NUP214, WARS1, NDUFC2, RAP1B, NHERF1, LILRB1, LY6G6F, CD37, GNAS, CA2, MS4A4A, TSPAN14, ADAM28, STOM, DDIT4, SAT1, CASP3, SH3BGRL2, SRSF5, DDOST, ZNF706, TNFSF4, SRGN, CD1E, EIF3L, CYB5R3, MAP4K2, DUSP23, FCER1G, NIPBL, PARP14, KMT2C, SYTL1, ATXN10, ITGB3, MAPKAPK3, NUCLEOLIN, HMGN2, GABARAPL2, CARD19, HMGB1, CTSA, ERV3-1, CAPG, LILRA1, SERF2, ARPC5, CST3, SNRPE, AGPAT1, MAGED2, PDCD10, UBL4A, SPARC, RPS25, PAK1, NDUFB8, SEPTIN11, CAPN1, RPS18, SERPINB1, EIF5A, MAP1A, CTSL, LYPD2, CENPT, TUBA4A, ITGB5, RPS6, IFITM3, RPS19, TLE4, SLC2A3, FCGR3A, TMEM158, ALOX12, RRAS, RPS2, RAB10, EIF3D, SIGLEC10, H3-3A, CKLF, GUCY1B1, CSF1R, NEXN, SAMHD1, VPS13C, GRHL1, PSMA2, PPDPF, IFITM2, HSPA8, DMXL2, ACRBP, BLVRB, FCGR3B, FAU, TMEM40, MTSS1, ANXA5, FBL, F2R, GCLM, CFL1, GCA, CYBB, KCNK6, RPS26, ARF1, PILRA, TUBB, C1QC, H3-3B, TPST2, IFITM1, CLCN3, PDLIM5, MAP3K7CL, ZYX, PAG1, TUBA8, PDLIM1, SRP9, UQCRB, IL13RA1, H1-2, RPS27L, HNRNPA0, RPL14, NDUFA11, NFE2, RNASE6, DUSP11, TRAPPC3L, SNN, REL, ENDOD1, GNAZ, EVI2B, SPX, CALHM6, MAPRE2, LRRK2, OSTC, RGCC, MYL9, PSMB9, GNB5, RPL27, ANXA1, STAT1, PKHD1L1, XRCC6, TNFRSF1B, RPL13, PSME2, EEF1D, PKIB, LITAF, TMC6, SRSF8, YBX1, GRN, PLP2, CELF2, RNASET2, B2M, UBE2E3, CASP1, SPINT2, GNAI2, ESAM, SNX9, ATP5MC3, CALM2, NPC2, SNX31, TPT1, SLC25A5, CYCS, ASAH1, PLD4, IGF2R, GDI2, CCND3, MMD, LIMD2, MZT2B, PGRMC1, ARPC3, MT-CO2, SCPEP1, LCN2, TMSB4X, ATP1B3, RAC2, RPL3, RPS3A, RPL26, FRMD4B, PTP4A2, CMTM5, GFI1B, LMNA, MYL6, RPL15, CYRIB, RPL7A, PIP4K2A, PTGES3, RPL7, HSP90AA1, HK1, PPIA, NDUFA6, DAB2, CD48, RPSA, ADAR, SH3BP1, WASF2, RUFY1, SVIP, HNRNPA1, HES4, AIF1, CALR, ACTN1, ANAPC5, C1QBP, MYH9, NT5M, GPI, HSPB1, HLA-DRB5, HLA-A, MNDA, DUSP1, NCOA4, MT-ND4L, AMD1, IL18, RPS11, IKBKG, SECTM1, EMC3, PKN1, RPL37, CORO1B, NAP1L1, SMDT1, LTBP1, MYO1G, RPS5, RPS17, ARHGAP6, RAN, BTF3, LILRA5, VCAN, GPAT3, RIPOR2, RPS3, VASP, SLC11A1, SLA2, LYZ, RPL19, RPS27, NDUFS5, ASGR1, RBP7, HNRNPC, PRKAR1B, CALML4, SPN, PLAC8, MFSD1, TUBB1, PIP4P2, C1QB

Column: Table_7.csv--gene
Genes (1070): PTPN18, RPL11, THBS1, SPX, MYCT1, MINDY1, SH3BP1, MYL12A, GNAZ, TLE4, MYL12B, PARK7, PPP1R14A, RPL35, CALR, PPP3R1, MBNL1, TIMP1, CD48, DAPP1, C1QB, SRGN, SAMHD1, UBE2E3, PRCP, DMTN, SIAH2, CALML4, ATP5MF, CSF3R, YBX1, RPS27A, CNST, SLC2A6, LRRK2, MYO1F, DGKD, CPNE5, HLA-A, VDAC3, SRSF5, EGFL7, NRGN, RAB27B, GPX4, FAU, CDKN1C, ATP5MC1, ARPC3, PPIB, ADGRE2, PGK1, ITGB1, ANKRD28, LILRB1, DOCK8, FRMD4B, MYO1G, LAMTOR1, SPINT2, PSMB9, RPL13, S100A11, VAMP2, BLOC1S1, ZNF185, SEPTIN7, MEPCE, LIMD2, SWI5, TYROBP, JPT1, HLA-DQA1, SVIP, TNNC2, HSPB1, RPS3, RNF144B, TUBA1A, MARCKSL1, RPL37, ESAM, TRAPPC3L, SLC2A3, HLA-B, RHOBTB1, RPL10, NPC2, ARHGAP6, ALOX5AP, BLVRB, SNCA, IRAK3, RPL26, NEXN, MT-ATP8, ERV3-1, RPLP2, PYGL, IER2, PTP4A2, ARRB2, AKIRIN2, PTPN6, GUCY1A1, PSAP, MFSD1, SELP, TXNIP, SH3BGRL3, M6PR, CALM1, C1orf198, H2BC21, VASP, NINJ1, PLD4, HSBP1, RPL30, RPS15, SLC7A7, APEX1, TMEM91, RPL19, LGALS12, CDC14B, RPS29, C19orf33, S100A12, YWHAQ, LCN2, RAB7A, ACTB, CAP1, SPARC, PAK1, C1orf162, FCN1, CACNA2D3, FAH, CMPK1, CLNS1A, BEX4, SMCHD1, RPL3, GP6, HNRNPA1, HSP90AB1, RBM39, NDUFS5, MITF, PRDX6, NT5C3A, RAB1B, LYST, DUSP5, HSPD1, CFL1, ABLIM3, MT-ND6, NUTF2, MT-ND5, CD300A, RNASEK, SNX18, MYL9, LRRC25, ENSA, ARF6, UBE2L3, FUS, RAN, PSME2, RPS14, LMNA, DNM3, SON, STXBP2, PPA1, RPL8, RAB37, SH3BGRL2, ENKUR, GAPDH, C9orf78, RHOC, PIP4P2, PDGFA, GSTO1, ATP2A3, CAMTA1, CDKN2D, HNRNPDL, CHCHD10, RPL22, RPL18A, TUBB1, H2BC9, ITGB3, H2BC11, LDHB, S100A9, EIF4A2, HMGN1, SF1, BBLN, WBP2, CCNG1, CD47, NDUFA6, RPL7, H2AC11, FMNL2, SEPTIN6, CD2, HERPUD1, PPDPF, GNG2, CYTIP, RPS3A, COX7B, AHNAK, ATP6V1F, CLEC10A, CSTA, RPS19, CD14, MOB1A, YWHAE, RPS5, CAPN2, GPAT3, MTURN, CAPZB, MT-ND4, AIF1, ARPC2, RPL5, SMOX, ICAM4, DDX17, BCL2A1, GCA, LGALS9, RPSA, MAP3K7CL, ATP5F1B, FTL, SEPTIN11, APLP2, C12orf57, SCIMP, RASSF5, RPS6, SMIM3, BID, VCL, GNB5, UBA7, CLEC2B, OAS1, KIFC3, TAX1BP3, MACROH2A1, PDLIM5, SCN1B, TSPAN14, ALOX12, PTGES3, NCOA4, EVI2A, UBC, GFI1B, CSTB, CRYL1, F2R, GCLM, STK10, ZBTB7A, CCND3, HNRNPA0, GNAI2, GPR183, UQCRB, RPL38, RPL21, SRP9, PGRMC1, CD68, SEC14L1, SEPTIN5, ALDH2, NAAA, GLUL, PADI4, MRPL23, RPL23, HMOX1, GABARAPL2, PPM1A, SNRPD1, MMD, WASF2, LST1, LY6E, MMRN1, UTRN, SUB1, PPIA, VDAC1, BIN2, LY86, MNDA, PAIP2, VIM, SLC25A3, PTRHD1, H1-2, CMTM5, GCH1, RPL39, RPL9, EEF2, RSU1, RPS13, EGR1, HES4, FAM110A, MS4A6A, HK1, SRSF8, KLF3, RUFY1, LY6G6F, STK17B, TUBA4A, CRAT, ITGB7, CD300LF, IFRD1, UNC119, EMD, TMC6, PLCB1, C1QA, DUSP2, H2AC19, FGD2, OAZ1, H2BC12, LILRA1, HBG2, ADAM8, SNX5, DIAPH1, HLA-DMA, RPS20, RPL12, SOD2, WSB1, LYL1, DERA, RPL31, SMDT1, PLD3, RPL13A, TSC22D1, IFI6, YWHAH, ITM2B, RB1, ARF1, SELPLG, KCNA3, SERBP1, RNF213, NACA, ARF4, SNRPN, COTL1, GSN, NDUFA12, EIF3K, MT-ND3, ANXA6, RNF11, MAPKAPK3, SMIM5, VAPA, ARL6IP5, F11R, ITGB2, CD79B, ANXA2, LCP2, ENHO, FCGRT, VAMP5, GIMAP4, SNRPF, WIPI1, HNRNPA1L2, PSMA1, FCGR3A, RPS25, VCAN, TREML1, RPL36A, TPM3, FLNA, BASP1, RPS18, BRK1, DMXL2, CMTM6, ATP5MC2, SERPINB1, DOK2, AGPAT1, GUCY1B1, PROS1, CALHM6, LTA4H, CTSH, PF4, NDUFB8, BTF3, SNX9, FTH1, NR4A1, CD1C, NFE2, PKIB, CCT3, RPL7A, TMEM14C, H3C10, SERF2, PPP1CA, PLA2G12A, TUBA1C, PRKAR1B, CDK2AP2, MYH9, CD63, HLA-DPB1, TUBA1B, ISG15, KMT2C, TSC22D3, SAT1, NDUFAF3, FAM162A, ETFA, COX6C, RPS24, CTSL, PIK3AP1, ADISSP, FCGR1A, IL17RA, DDOST, DUSP6, ACTR3, DAAM1, MFAP3L, DNAJB6, SCP2, TMSB10, NUCLEOLIN, NBEAL1, MFSD2B, HLA-DRA, EEF1G, IER5, CKB, PEBP1, NDUFV2, MSN, ACTG1, FKBP1A, MT-CO3, CORO1B, IGF2BP3, IL18, KLF2, MAP1A, JUNB, CIRBP, PARP14, PILRA, BATF3, APP, SLC11A1, CLEC4E, ACTR3B, SLA2, RABGAP1L, P2RX1, TMEM158, UBL4A, ACRBP, CX3CR1, NOP53, VPS13C, RPL27, NDUFA11, LILRA5, ARPC5, MCL1, FHL1, SPNS1, RAP1B, SPPL3, FGR, TUBB4B, CYFIP2, CLDN5, CALD1, ENDOD1, YPEL5, CD226, RPLP1, SLC25A5, EIF3I, CPVL, KIF2A, MT-ND4L, PRUNE1, EIF2AK1, ATP5PO, FAXDC2, PNN, TMSB4X, TRAPPC1, RTN3, ITGA2B, RPS2, RGS10, RPL14, CTDSPL, NDRG2, RGS19, CMIP, TMEM40, HDGF, UXT, PDZK1IP1, EVL, IQGAP1, PDE5A, HLA-DRB1, VSIR, R3HDM4, EIF3E, KLF6, TGFB1I1, LSP1, MSANTD3, CD36, C12orf75, SPHK1, BEND2, STON2, SEPTIN9, ISCA1, SIDT2, CD1D, C1QBP, CALM2, IKBKG, CDKN1A, ANXA1, H2AJ, EMP3, RAB8A, JAK2, CCNL1, EEF1A1, RPL37A, RSRP1, RACK1, RPLP0, SSH2, WARS1, FERMT3, OSTC, CENPT, FGL2, TMBIM1, JAM3, MYLK, PF4V1, CASP1, ELOVL7, RNF149, MYL6, TNFRSF1B, PFN1, B2M, STMP1, HEXB, DAB2, CORO1A, STAT1, KCNK6, IRF8, HEMGN, FBL, MYD88, TPM1, RPS15A, TPST2, COXFA4, TYMP, STRN4, NUMB, PNMA1, TLN1, SSR1, ARL4C, LAPTM4B, CLEC1B, NCF1, SECTM1, CAPZA2, RAB4A, RBX1, TKT, RPL32, NKG7, PHACTR1, HCK, CCL5, TSPO, GNLY, LTB, RHEB, RBM38, SQSTM1, CNN2, HLA-C, PARVB, HLA-DRB5, JAML, ATP6V0C, MTHFD2L, MAP4K1, SSX2IP, FLT3, C3AR1, RBPJ, ARHGDIB, ATG16L2, NT5M, IL2RG, SH3BGRL, SPN, MPIG6B, IDH2, SLC40A1, FABP5, MTSS1, MZT2A, TST, STK4, CST3, ASAH1, RPL4, GP9, PTCRA, TNFAIP2, STAT3, RHOG, RPL27A, TBPL1, PTK2, FCGR3B, POLD4, NEURL1, LAP3, CALM3, CD52, DBI, REL, CYRIB, C1QC, HCLS1, SCPEP1, EIF3L, ANO6, CAVIN2, ID2, RPL15, FCER1A, TBXA2R, ARPC4, PKHD1L1, PDLIM1, EIF3D, SNN, HCST, BTG2, PSMA2, CSF1R, CNIH4, PLEK, CSK, TBCB, GNB2, CAT, GABARAP, ANAPC5, HNRNPC, IFI27L2, EIF3F, XRCC6, RPS21, TPT1, PHKB, MAFB, HNRNPK, EVI2B, ITGB5, TMEM109, MZT2B, RPS16, SLC10A3, TUBA8, TNFSF4, ODC1, HLA-DPA1, RNASE2, CEBPB, TAGLN2, ASAP2, TMEM140, MT-CYB, NBDY, LYN, CYBB, CD44, PLXDC2, S100A10, DRAP1, HBB, ZEB2, MTPN, HBA2, RBP7, GAS2L1, LYPD2, GNG11, RRAS, GDI2, CD37, PNP, TALDO1, RDH11, RPS17, HMGA1, RPL36, LYPLAL1, RBM3, CCDC92, CD151, GNAS, CYB5R1, RHOB, METTL9, CRIP1, HINT1, EIF3G, H2AC6, RPS11, DENND4C, MOB1B, NCF2, ANXA5, AP2M1, ADIPOR1, CXCL16, KCTD12, CLU, S100A6, ZFP36, DAP, XPNPEP1, RPS27, NPM1, RAB11A, HSPA8, TLK1, ATXN10, TCF7L2, CCDC85B, APOBEC3A, SYNGR2, CDK2AP1, DUSP1, SH2D3C, H3-3B, RPS23, CYCS, WDR1, SSR4, PRKAR2B, GPX1, IL13RA1, NDUFC2, CTSC, MGLL, LILRB2, ACAA1, CD1E, RNASET2, TMEM176B, SOD1, RHOA, USP15, RPL23A, PTPRC, TRIM58, POLR2J3, GATA1, RARA, NFKBIA, AKAP19, MT2A, PLP2, ASGR1, MT-ND2, LYZ, IGFBP7, NENF, SERPINA1, NAP1L1, CXCR4, MT-ATP6, C5AR1, TUBB, ADAR, PTMA, HMGN2, ACTN1, HSP90AA1, CD9, DEGS1, CEBPD, BTK, ATP1B3, RAB32, TGFB1, FOS, NCKAP1L, C12orf76, AKAP13, UQCRH, ANKRD9, GRAP2, UXS1, MAGED2, BRI3, EIF5A, WIPF1, PKN1, CAPG, HMGB2, CTSD, PSTPIP2, F13A1, NAIP, ADAM28, DUSP23, MARCHF2, HMGB1, MT-ND1, OST4, CRTAP, LEPROT, POU2F2, MS4A4A, SARAF, RGCC, ZNF703, PCGF5, STOM, GPBAR1, CAMK1, EIF4A1, S100A4, TAL1, RIPOR2, PDCD10, FKBP8, RAC2, RPS10, MS4A7, CA2, PTGS1, PRR13, ARPC1B, SLC38A1, MAPRE2, LIMS1, LAT, MLH3, IFITM2, ZFP36L2, CHN2, RAP2B, MAP3K8, HSP90B1, BACH1, IFITM1, GMPR, HMG20B, EEF1D, BIN1, CTSA, MCTP1, SBDS, EEF1B2, TESC, CFD, ICAM2, SYTL1, RASGRP2, ADGRE5, SRSF3, PVALB, AMD1, HNRNPM, EIF3H, SLC44A2, NHERF1, ZYX, PLAC8, MAP4K2, NUP214, CTTN, TPM4, RGS18, IGF2R, RPS26, PDIA3, SELL, RNH1, RPS7, SNX3, RPL41, N4BP2L2, GADD45A, YWHAZ, ARHGAP18, MT-CO2, PCNP, MYADM, ATP5F1E, TSPAN13, RPL6, APRT, RPL10A, RPS4X, MPP1, FCER1G, SIGLEC10, CD74, PAG1, LDHA, ENO1, LGALS2, GP1BA, RPL17, NIPBL, CASP3, PECAM1, ABI3, ATP5MC3, TGFBI, CST7, FRMD3, SDCBP, BEX3, PRKCB, BET1, ADA2, DYNLL1, TBC1D8, S1PR4, CYB5R3, DPYD, PIP4K2A, LITAF, RAB10, CELF2, GPI, MGST1, UBB, PTGIR, RPS27L, MKRN1, VMP1, SNRPE, CAPN1, TACC3, GET1, MCUR1, BCL2L1, CD99, INSIG1, ABHD16A, SNRPD2, HNRNPA2B1, PPBP, SPI1, SH3BP2, CLEC12A, LDLRAP1, LGALSL, MT-CO1, GRN, DDX5, ILK, EMC3, PKM, FPR1, TMEM50A, ITM2C, IFITM3, LTBP1, SRSF2, TOB1, SLC8A1, FCGR2B, PCP2, CD33, TFPI, GRHL1, RPS9, ZNF90, PABPC4, TBXAS1, CKLF, CORO1C, SNAP23, ATG3, ABCC3, ATP5F1A, NFKBIZ, DDIT4, CUX1, RBBP6, RNASE6, SLC25A6, S100A8, HLA-E, PON2, AREG, MAX, ADA, RIOK3, H3-3A, CTSB, ITGAL, ZNF706, UCP2, CARD19, CLCN3, ITGA4

Column: Table_8.csv--Unnamed_0; Table_8.csv--gene
Caption: < 0.001 and log2FC = 2.37 increased expression in women who delivered preterm ( **Table S8**)  The differentially expressed cfRNAs of the peripheral blood of women between preterm and term labor  Click here for additional data file
Genes (128): TFPI, CD226, TM6SF1, TMEM50A, RTN3, SH3BGRL2, IL2RA, PAXBP1, MAP3K7CL, CPVL, THBS1, SRRD, PPBP, ARHGAP18, TSPAN2, NFKBIA, P2RY12, FRMD4B, MYLK, DENND2C, CLCN3, SLC2A4RG, ESAM, VWF, C5AR1, THBD, C1orf198, PDGFC, FBXO30, LAMP2, PDE3A, VEPH1, CCDC80, TCL1A, YWHAZ, NEXN, DAB2, STYX, FCGR2A, PDGFA, H4C11, ATL1, APOE, MMRN1, SCFD2, ARL6IP5, ARMC3, SSX2IP, DAPP1, LTBP1, BEX3, AMOT, F5, CISH, PEBP1, KLHL14, APLF, CPD, SNAP23, CD151, CYP1B1, NT5E, LYPLAL1, AKAP19, TSC22D1, APLP2, TUBA8, HACD4, VCAN, MCM2, RAP1B, EIF2B4, PAX5, SRGN, AVPR1A, GGTA1, LBH, RGS18, PLAAT1, MORC1, RAB27B, BMP6, LIPA, KLHL42, ELOVL7, MRPS18B, TFIP11, PTPN12, MMD, TBC1D15, UBE2O, C12orf76, DNM3, BEND2, RNF123, GCLC, RSU1, NCKAP1, TNFSF4, ITM2B, MYL12A, SOCS2, TTC33, SLC1A5, GNS, ASAH1, TRAPPC3L, CRISPLD2, ATIC, B2M, H2BC21, YPEL5, STX11, GPT2, RAB11A, KLF10, LHX6, TMEM63B, C19orf33, SMIM24, LRG1, LRRC25, PKHD1L1, KLF9, LMNA, ACRBP, MYADM, F13A1
